Paper: PMC13636448
Source: Rummagene, which extracts columns of genes from supplementary tables. Genes are given as human symbols even where the study used another organism, and not in the table's order.

Column: v1.xml-Table_2-Gene_name
Genes (13): FGFR4, GHSR, GAPDH, FAS, TPH1, VLDLR, FGF19, FFAR2, LPL, GLP1R, FABP4, NR1H4, FFAR3
